Paper: PMC4317857
Gene lists read by software from the paper's tables and supplementary files (Rummagene). Names were converted to human gene symbols, whatever the organism studied; row order is not kept.

Column: cas0105-1079-SD1.xlsx-Table_S2-Unnamed_6
Caption: A mean of 30.1 somatic coding mutations was identified per cancer focus (Supporting Information **Table S1**)
Genes (216): VWA5A, RPH3A, BRI3, ALDH18A1, TXNRD2, ITPRID1, GPR180, POLH, MISO1, BCL6, NPHS2, NUTM2G, COL20A1, CEP192, ARR3, CCDC186, ZNF814, HGF, PCDHA6, MRPL4, ANO7, ZXDC, PRMT8, NOL6, ADAM17, KAZN, CDC123, MUC4, ACAP2, SCAPER, SEMA3F, TENT5C, HSPA4, EPHA10, PMVK, CASC3, LMOD1, VIL1, SESTD1, HEPH, GLDC, DYRK3, ITFG1, ARB2A, BAG5, TRPM1, MAST2, CLN3, TEX44, MTCL1, TNP2, RIMBP2, COL22A1, CACNB1, AMN1, MDN1, MYRIP, RIPOR2, SPA17, FAM186A, SS18L1, NAA15, PAH, DMXL1, MAPKBP1, GOLGA1, MXRA5, KRT35, TEKTIP1, PCDH19, TRIM68, SLC9A3, TMEM213, TRAK2, CDH23, IGDCC4, SBSN, CLCN6, ESRP2, NRP2, AHCY, FER1L6, CACNA1C, LCE1C, HACD3, ARHGEF15, MYH7, PRKCD, TTN, TBC1D32, CSGALNACT2, CLCNKA, COL1A2, PKHD1, SPTB, OR5AN1, SP5, RNF166, EPS8L2, ABCA9, NRK, ZNF717, PGM1, JAG2, ADGRG4, MAP4K4, ZNF512, CACNA1S, PRR14L, NPRL3, E2F1, BTAF1, PGLYRP4, MYO18A, PLXNB2, TMEM200C, ARHGDIA, LLGL1, EEF1A1, ADAMTS16, IDH3G, ELANE, HSPA9, CTIF, CLCN1, SLC10A2, ATM, ITPR2, ATF6, GNAT1, HLA-DOB, SLC2A1, FA2H, KLHL7, WNT8A, INAVA, NRXN3, ACIN1, PIK3R5, CTRC, CCDC154, SLC11A1, GP1BA, MRPS15, DHX8, PTPRM, BRD8, SPATA3, ADSS1, ABCC9, OAZ1, ZBED11, IGSF8, DCHS2, SGSM3, MOGAT3, EVA1C, CACNA1I, CTXN1, PCDHAC2, ZNF596, LPIN1, SOWAHA, PKHD1L1, DNAAF1, PWWP3B, CREBZF, B4GALNT4, CNN1, TOGARAM2, MALSU1, GALNT15, ZNF782, TTLL6, S1PR3, CFAP157, LRP1B, AP5S1, COL21A1, MYEF2, OPLAH, GOLPH3, GOLGA6L6, BLMH, TNFSF9, ICOSLG, SIX2, L3MBTL4, IP6K2, ALS2CL, GABPB2, ZNF823, KRTAP4-3, HACL2, SREK1, CDH10, KMT5B, BCKDK, CYP26B1, RXFP2, REV3L, NOTCH3, TP53, PCDHB4, ADAMTS14, FIBCD1, H2AC16, DIAPH3, CBX1, SDS, ERCC6L2, GPRC5B, SPATA21, ARHGEF25, CPSF7, SYNE2
